Paper: PMC6176871 (part 5 of 6)
Gene lists read by software from the paper's tables and supplementary files (Rummagene). Names were converted to human gene symbols, whatever the organism studied; row order is not kept.

Column: mmc5.xlsx-MF-Unnamed_0
Caption: is consistent with our preliminary data using the C1 Platform (Figures S1A and S1D; **Table S5**)  Table S5. Cluster Marker Genes in UC, C1 Data, Related to Figure 2
Genes (2318): AACS, AAK1, AAMDC, ABCA5, ABCA9, ABCB7, ABCB9, ABCC10, ABCD3, ABCF2, ABHD14B, ABHD2, ABI2, ABITRAM, ABL1, ACAA2, ACACB, ACAD9, ACADM, ACAP2, ACBD6, ACER3, ACO2, ACOT9, ACSS1, ACSS3, ACTA2, ACTG2, ACTN2, ACTN4, ACTR5, ACTR8, ACVR2B, ACYP1, ADA, ADAM32, ADAM33, ADAMTS1, ADCY3, ADCY5, ADD1, ADGRA3, ADGRD1, ADGRL1, ADGRL3, ADRM1, AEN, AFAP1L2, AFG3L2, AFTPH, AGBL3, AGFG1, AGK, AGL, AGO1, AGO2, AGO4, AGPAT1, AGPAT2, AGTPBP1, AIFM2, AIMP1, AK3, AK6, AK9, AKAP1, AKAP12, AKNA, AKTIP, ALDH1A1, ALDH1B1, ALDH1L2, ALDH6A1, ALDOA, ALKBH5, ALMS1, AMFR, AMOTL1, ANAPC11, ANAPC15, ANAPC16, ANGPT1, ANGPT2, ANKDD1A, ANKIB1, ANKMY2, ANKRD11, ANKRD13C, ANKRD13D, ANKRD17, ANKRD29, ANKRD39, ANKRD44, ANKRD55, ANP32A, ANP32B, ANP32E, ANPEP, ANTXR1, AOC3, AP1B1, AP4B1, APAF1, APBB2, APC, APCDD1, APEX2, APIP, APOBEC3F, APP, APRT, ARCN1, ARF1, ARFIP1, ARHGAP1, ARHGAP10, ARHGAP12, ARHGAP29, ARHGAP32, ARHGAP5, ARHGAP6, ARHGEF10L, ARHGEF12, ARHGEF17, ARHGEF2, ARHGEF38, ARHGEF6, ARHGEF7, ARHGEF9, ARID2, ARID4A, ARK2N, ARL1, ARL4A, ARL4D, ARL5A, ARL6IP5, ARMC10, ARMC6, ARMC8, ARMH4, ARPC2, ARPC4, ARPC5, ARPIN, ARPP19, ARRDC2, ARRDC4, ASAH1, ASAP2, ASAP3, ASB13, ASB7, ASB8, ASF1A, ASXL1, ATAD2B, ATF2, ATF6B, ATG101, ATG14, ATG2B, ATG5, ATL3, ATM, ATOSA, ATP11C, ATP1A1, ATP2B4, ATP5F1A, ATP5F1C, ATP5F1D, ATP5MC3, ATP5ME, ATP5PB, ATP5PD, ATP6AP2, ATP6V0D1, ATP6V1D, ATP6V1E2, ATP6V1F, ATP6V1G1, ATP8B1, ATP9B, ATPAF1, ATRX, ATXN1, ATXN2L, ATXN3, ATXN7L3, ATXN7L3B, AUTS2, AVL9, AZIN1, B2M, B3GALNT2, B3GAT2, B4GALT5, BAG2, BAG5, BAHCC1, BANP, BARD1, BATF3, BAX, BAZ1A, BAZ2A, BBIP1, BBOF1, BCAP29, BCAR3, BCAS2, BCAS3, BCL2, BCL2L11, BCL7C, BCL9, BCL9L, BCLAF3, BCS1L, BDKRB2, BFAR, BLCAP, BLMH, BLTP2, BMAL2, BMERB1, BMP2K, BMPR1A, BMPR2, BMS1, BNIP3, BNIP3L, BOK, BOLA3, BPGM, BRCA2, BRD3, BRD4, BROX, BTBD10, BTBD3, BTBD7, BTF3L4, BTG2, C11orf24, C11orf71, C12orf43, C12orf57, C14orf119, C1D, C1QTNF1, C1RL, C1orf122, C1orf174, C1orf198, C1orf216, C2orf69, C3orf70, C4A, C4B, C6orf62, C8orf88, CA5B, CAAP1, CABIN1, CACNA1C, CACNB2, CACUL1, CALCOCO2, CALD1, CALHM2, CALHM5, CALM2, CALU, CAMK2D, CAMK2N1, CAMLG, CAP2, CAPN2, CAPZA2, CARD19, CARD8, CARM1, CASD1, CASP2, CASP3, CASP8AP2, CAST, CAV2, CAVIN1, CAVIN2, CBFB, CBX1, CBX3, CBX5, CBX6, CBX7, CBY1, CCDC12, CCDC120, CCDC138, CCDC14, CCDC167, CCDC28A, CCDC28B, CCDC3, CCDC30, CCDC32, CCDC50, CCDC74A, CCDC77, CCDC82, CCDC90B, CCDC92, CCDC9B, CCL5, CCN1, CCN2, CCN3, CCNDBP1, CCT6A, CCT8, CD151, CD200, CD276, CD40, CD47, CD58, CD59, CD63, CDC123, CDC25B, CDC5L, CDC73, CDH6, CDHR4, CDK2AP2, CDK6, CDKAL1, CDR2L, CDYL, CDYL2, CENPC, CENPU, CEP120, CEP162, CEP164, CEP170, CEP192, CEP290, CEP350, CEP57, CERS2, CERS6, CES1, CETN2, CETN3, CFAP36, CFAP44, CFL2, CHCHD2, CHCHD5, CHID1, CHST11, CHST3, CHURC1, CIAO2A, CIAPIN1, CIB2, CIBAR1, CIMAP1B, CKB, CLDN18, CLIC4, CLINT1, CLK3, CLK4, CLSTN1, CMC2, CMKLR1, CMSS1, CNEP1R1, CNIH1, CNN1, CNN2, CNOT6L, CNP, CNST, CNTLN, CNTNAP1, CNTRL, COA1, COBLL1, COG7, COL11A1, COL21A1, COL4A1, COL4A2, COL5A2, COL5A3, COMMD5, COMMD6, COPB2, COPS3, COPS4, COPS7A, COPS9, COQ7, COQ9, CORO1C, COX11, COX14, COX5B, COX6B1, COX6C, COX7A1, COX7B, COXFA4, COXFA4L2, CPED1, CPNE8, CPPED1, CPSF2, CPSF6, CREB1, CREBRF, CRIM1, CRMP1, CROT, CRTC3, CRY1, CSE1L, CSNK2A2, CSRNP1, CSRNP2, CSRNP3, CSRP1, CSTB, CSTF3, CTBP1, CTBS, CTC1, CTDSP1, CTDSPL2, CTNNA1, CTNNBL1, CUL1, CUL4A, CUL7, CUX1, CWF19L2, CXCL13, CYP20A1, CYP3A5, CYP7B1, CYRIB, CYSTM1, CYTH3, DACH1, DACT3, DAG1, DAP3, DBF4, DCAF10, DCAF5, DCAF7, DCHS2, DCLK2, DCP2, DDA1, DDR2, DDX18, DDX19A, DDX20, DDX24, DDX3Y, DDX41, DDX54, DDX59, DEAF1, DEGS1, DENND3, DENR, DERA, DESI2, DFFA, DGCR6L, DHDDS, DHPS, DHRS12, DHRS7, DHX16, DHX36, DHX9, DIO2, DIP2A, DIP2C, DIS3L, DLAT, DLD, DLST, DMD, DMTF1, DMXL1, DNAAF2, DNAAF9, DNAJA4, DNAJB14, DNAJC13, DNAJC15, DNAJC8, DNM1L, DNMT3A, DOCK1, DOCK11, DOCK6, DOCK7, DOCK9, DONSON, DPH6, DPP8, DPY30, DR1, DRAP1, DROSHA, DSEL, DST, DSTN, DTD1, DTNA, DTNBP1, DUSP11, DUSP19, DUSP23, DYNC1H1, DYNC1LI2, DYNLL1, DYNLT1, E2F4, EBAG9, EBF1, ECHS1, ECM2, ECPAS, EDC3, EDNRA, EEA1, EEIG1, EFHC1, EFNB2, EFTUD2, EGFL6, EGLN2, EHBP1, EHD2, EHD4, EIF2AK2, EIF2AK3, EIF2AK4, EIF2B1, EIF2B3, EIF2S2, EIF3CL, EIF3D, EIF3J, EIF3K, EIF3M, EIF4A1, EIF4E2, EIF4E3, EIF4G2, EIF4G3, EIF5A2, ELOF1, ELOVL1, ELOVL6, ELP6, EMC7, EMC8, ENO1, ENOPH1, EOGT, EPB41L1, EPG5, ERBB2, ERCC4, ERCC6L2, ERH, ERI1, ERLIN1, ERMP1, ERO1B, ERVK3-1, ESF1, ETFA, ETFB, ETNK1, EVL, EXOC3, EXOC4, EXOC5, EXOSC9, EXT2, EXTL3, EZH1, FAABTP, FABP4, FADS1, FAH, FAHD2A, FAM111A, FAM114A1, FAM120AOS, FAM131A, FAM135A, FAM13C, FAM168B, FAM20B, FAM217B, FAM241A, FAM3C, FAM76A, FAM91A1, FANCI, FAS, FASN, FASTKD1, FASTKD4, FAT1, FBH1, FBL, FBXL2, FBXL20, FBXL22, FBXL3, FBXL4, FBXL5, FBXO17, FBXO30, FBXO36, FBXO42, FBXO45, FBXO48, FBXO8, FBXO9, FBXW2, FCF1, FCHO2, FDPS, FDX1, FECH, FER, FERMT2, FERMT3, FEZ2, FGD4, FGF14, FGF2, FH, FHOD1, FITM2, FKBP15, FKBP3, FKTN, FLNC, FLRT2, FLYWCH2, FMNL3, FMO4, FN1, FN3KRP, FNDC3B, FOXF1, FOXF2, FOXN2, FOXN3, FOXO1, FOXP2, FOXP4, FOXRED1, FRMD3, FRMD8, FST, FUNDC2, FUOM, FUS, FZD1, FZD4, GABRE, GADD45A, GADD45GIP1, GAK, GAL3ST4, GALNT16, GAPDH, GAREM1, GARIN1A, GARNL3, GAS6, GATAD1, GATM, GBF1, GBP2, GBP4, GCC1, GCN1, GDI1, GDPD5, GDPGP1, GEN1, GGCT, GHITM, GIGYF2, GINM1, GJA4, GJC1, GLE1, GLIPR2, GLIS2, GLOD4, GLT8D1, GNA11, GNAO1, GNAQ, GNAS, GNB1, GNB4, GNB5, GNG12, GNPAT, GOLGA4, GOLGA7, GOLGB1, GOLM1, GOLM2, GON4L, GON7, GORASP2, GOSR1, GOSR2, GPAM, GPATCH1, GPATCH11, GPATCH8, GPHN, GPHRB, GPI, GPR107, GPR155, GPRC5A, GPS1, GPSM2, GRAMD2B, GRAMD4, GREM2, GRHPR, GRK4, GSPT1, GSTM5, GTF2A1, GTF2A2, GTF2B, GTF2E1, GTF2H2C, GTF2H5, GTF2I, GTF3C4, GTPBP2, GUCY1A1, GXYLT1, GYG1, H1-0, H2AJ, H4C12, HACD3, HACE1, HADH, HADHB, HAP1, HARS1, HAUS1, HAUS2, HDAC5, HDIP1, HEATR5B, HEBP1, HECA, HECTD1, HECTD2, HECTD3, HELLS, HEPH, HERC3, HES1, HEXIM1, HGS, HGSNAT, HHIP, HIGD1A, HIKESHI, HIP1, HLA-DPA1, HLCS, HLTF, HM13, HMBOX1, HMCES, HMGCS1, HMGN4, HNRNPA3, HNRNPF, HNRNPH2, HNRNPUL2, HOMER2, HOOK2, HOXB3, HPCAL1, HPF1, HS6ST1, HSD17B10, HSD17B12, HSD17B13, HSDL2, HSPA4L, HSPG2, HTATSF1, HTT, HUNK, HYCC1, HYCC2, IARS2, ICA1L, IDH1, IDI1, IER3IP1, IER5L, IFFO2, IFIT1, IFIT5, IFRD1, IFT172, IFT20, IFT25, IFT81, IGF1R, IK, IKBKB, IL4R, IL6, ILF2, ILF3, ILK, ILKAP, IMMT, INO80, INO80D, INPP4B, INPP5A, INSR, INTS12, INTS3, INTS7, INTU, INVS, IPO5, IQGAP1, IQSEC1, IRAG1, IRAK3, IRS1, IRS2, ISCU, ISG15, ISL1, IST1, ISYNA1, ITCH, ITGA2, ITGB1BP1, ITPA, ITPKB, ITPR1, ITPRIPL2, ITSN1, JAG1, JAGN1, JCHAIN, JKAMP, JPT2, KALRN, KANK1, KANK2, KANSL2, KAT6A, KATNAL1, KAZN, KCNB1, KCNC4, KCNJ3, KCNMB1, KCTD15, KCTD20, KCTD9, KDM1A, KDM2B, KDM3B, KDM5A, KDM6A, KHDRBS1, KIAA0040, KIAA1143, KIAA1328, KIAA1586, KIF1B, KIF25, KIF27, KIF5A, KIF9, KLC1, KLF10, KLF13, KLF3, KLF7, KLHDC1, KLHDC8B, KLHL42, KLHL5, KMT2A, KMT5B, KNTC1, KPNA1, KRABD5, KRCC1, KRR1, KTN1, L3MBTL3, LAMC1, LAMC2, LAMTOR3, LANCL1, LAPTM4B, LARS2, LASP1, LATS1, LATS2, LBH, LCLAT1, LCOR, LDAF1, LDLRAD4, LDLRAP1, LEPR, LEPROT, LEPROTL1, LETMD1, LGALS3BP, LGALS8, LGALSL, LHFPL2, LHFPL6, LIAS, LIMS1, LIMS2, LIN54, LIX1L, LMOD1, LNPEP, LNX2, LONP2, LOXL2, LPCAT3, LPP, LRATD1, LRBA, LRCH2, LRCH3, LRP2BP, LRRC17, LRRC37A, LRRC37A2, LRRC40, LRRC47, LRRC69, LRRCC1, LRRK2, LRRTM2, LSM2, LSM3, LSM5, LTBP1, LTV1, LUC7L, LY6E, LY96, LYPLA1, LYSMD3, LYST, LZTFL1, MACF1, MACROD2, MAD2L1BP, MAEA, MAFG, MAGED2, MAGI1, MAGI2, MAGI3, MAGOH, MAK, MALRD1, MAMDC2, MAML1, MAN1B1, MANBAL, MAP1B, MAP3K1, MAP3K12, MAP3K13, MAP3K14, MAP3K20, MAP3K7CL, MAP3K8, MAPK8, MAPK9, MAPRE1, MAPRE2, MARCHF2, MARCHF5, MARCHF6, MARF1, MARK1, MASP1, MAT2B, MAX, MBD1, MBD2, MBD5, MBIP, MBTPS1, MBTPS2, MCAM, MCEE, MCM4, MCOLN3, MCRS1, MDH1, MDM4, ME1, MED13, MED21, MED23, MED8, MED9, MEF2A, MEF2C, MEGF8, MEIS1, MEPCE, MESD, METAP2, METTL15, METTL3, MEX3D, MFAP1, MFAP5, MFF, MGA, MGLL, MGP, MGRN1, MGST3, MICAL1, MICAL3, MICOS13, MICU1, MICU2, MIDEAS, MIEF1, MIIP, MINDY1, MINDY2, MINDY4, MIS12, MKKS, MKLN1, MKNK1, MLEC, MLLT10, MLLT3, MLLT6, MLYCD, MMADHC, MMP11, MOB1A, MOB3B, MOB3C, MON2, MORC3, MOSPD1, MOSPD2, MPC1, MPC2, MPDU1, MPHOSPH10, MPLKIP, MPPE1, MPRIP, MPV17, MR1, MRFAP1, MRPL14, MRPL16, MRPL17, MRPL2, MRPL27, MRPL28, MRPL4, MRPL42, MRPL46, MRPL48, MRPL49, MRPL54, MRPS12, MRPS14, MRPS18B, MRPS21, MRPS23, MRPS27, MRPS31, MRPS5, MRPS6, MRPS9, MRRF, MRS2, MRTFB, MSC, MSI2, MSN, MSRB3, MT1E, MTA2, MTAP, MTCH1, MTCL1, MTCL2, MTERF1, MTERF3, MTG1, MTMR10, MTMR4, MTMR6, MTMR9, MTR, MTRF1L, MTSS2, MTURN, MUL1, MXD1, MYH10, MYH11, MYL12A, MYL12B, MYL6, MYL6B, MYL9, MYLK, MYO19, MYO1D, MYO5A, MYO9A, MYOCD, MZT2A, NAA60, NAALAD2, NABP1, NABP2, NACC2, NAE1, NAIP, NAP1L4, NAPA, NARF, NARS1, NAT9, NAV2, NBEA, NBPF11, NBPF14, NBPF19, NBPF3, NCAM2, NCBP1, NCBP3, NCKAP1, NCKAP5, NCOA1, NCS1, NDFIP2, NDN, NDRG2, NDRG3, NDUFA1, NDUFA11, NDUFA13, NDUFA2, NDUFA5, NDUFA6, NDUFA9, NDUFAF2, NDUFAF3, NDUFAF6, NDUFB3, NDUFB4, NDUFB5, NDUFB7, NDUFB9, NDUFC2, NDUFS2, NDUFS3, NDUFS4, NECTIN1, NEDD4, NEIL2, NEK8, NEK9, NELFCD, NELL1, NEO1, NET1, NEURL1B, NEXN, NFASC, NFAT5, NFATC4, NFIC, NFKB1, NFKB2, NFRKB, NFXL1, NGLY1, NHLRC2, NHSL2, NIBAN1, NIFK, NIN, NIPAL2, NIPAL3, NIPSNAP3A, NKAP, NKIRAS2, NLK, NLRC3, NLRP1, NMD3, NMRK1, NOC3L, NOL10, NOL4L, NOP10, NOTCH3, NPIPB15, NPIPB4, NPLOC4, NPNT, NPTN, NR1D2, NR2C1, NR2C2, NR2F2, NRAS, NRBP2, NRDC, NRDE2, NRIP2, NRM, NRP1, NRP2, NRSN2, NRXN3, NSD1, NSD3, NSF, NSL1, NSMCE1, NSUN2, NT5DC1, NTF3, NTM, NTN4, NUAK2, NUDT21, NUDT22, NUDT5, NUFIP2, NUP160, NUP205, NUP35, NUP37, NUP43, NUP54, NUP62, NUP88, NUTF2, NVL, OAS3, OAT, OAZ2, OBI1, OGDH, OGFOD1, OGFRL1, OGG1, OPA3, ORC3, ORC5, OSBPL10, OSGIN2, OST4, OTUD3, P2RY14, P4HA1, P4HB, PABIR1, PABPC1L, PABPC4, PABPN1, PACS2, PAF1, PAG1, PAK2, PAN3, PANK3, PARL, PARN, PARP11, PATJ, PATZ1, PAWR, PBRM1, PBX3, PCDH9, PCDHGA10, PCDHGB6, PCIF1, PCM1, PCMTD2, PCNA, PCNT, PCSK5, PCSK7, PCTP, PDCD10, PDCD4, PDCL, PDE11A, PDE3A, PDE3B, PDE6D, PDE7B, PDE8A, PDGFA, PDGFRB, PDIA5, PDK1, PDLIM3, PDLIM5, PDLIM7, PDS5B, PDSS2, PEAR1, PEG3, PELI1, PELI2, PER2, PER3, PEX1, PEX11A, PEX26, PEX3, PFDN1, PFDN4, PFDN5, PFKFB2, PGAM1, PGAP1, PGM5, PGRMC2, PHAX, PHC3, PHF6, PHLDA3, PHLDB3, PHYH, PIAS1, PIAS2, PICALM, PIGC, PIGF, PIGM, PIGO, PIGS, PIGV, PIK3C2A, PIK3C3, PIKFYVE, PIN4, PIP4K2A, PIP5K1C, PJA1, PKD2, PKDCC, PKN2, PLBD1, PLCB3, PLCD1, PLCE1, PLCG1, PLEKHA1, PLEKHA2, PLEKHA3, PLEKHO1, PLN, PLSCR1, PMS2, PNISR, PNRC1, POFUT2, POLD3, POLE4, POLR1F, POLR2B, POLR2E, POLR2I, POLR3GL, POLR3H, POM121C, PON2, POP7, POPDC1, POT1, POU6F1, PPA2, PPARG, PPARGC1B, PPCS, PPFIA1, PPFIA2, PPIA, PPIB, PPIE, PPIH, PPIL1, PPP1CA, PPP1CB, PPP1R10, PPP1R12A, PPP1R12B, PPP1R12C, PPP1R3B, PPP2R3C, PPP2R5E, PPP3CB, PPP3CC, PPP3R1, PPP4R1, PPP4R3A, PRC1, PRDM1, PRDX1, PRDX2, PRIM1, PRKAA1, PRKAB2, PRKAG1, PRKCA, PRKCI, PRKG1, PRKRA, PRKRIP1, PRKX, PROM1, PRPF31, PRPF39, PRPF8, PRR14L, PRRT3, PRUNE1, PRXL2A, PSEN1, PSIP1, PSMA2, PSMA3, PSMA4, PSMB10, PSMB5, PSMC1, PSMC2, PSMD10, PSMD14, PSMD9, PSME1, PSME3IP1, PTBP3, PTER, PTGDR2, PTGIR, PTMA, PTPN1, PTPN12, PTPN13, PTPN21, PTPN3, PTPN4, PTPRA, PTPRG, PTPRN2, PTRHD1, PTTG1IP, PVR, PXK, PXYLP1, PYGL, QARS1, QPRT, QRICH1, QRSL1, QTMAN, R3HDM1, R3HDM2, RAB10, RAB1A, RAB1B, RAB28, RAB2A, RAB31, RAB33B, RAB36, RAB3D, RAB3GAP2, RAB5B, RAB8B, RAB9A, RABEP1, RABGAP1, RABGGTB, RABL2B, RAC1, RAD17, RAD23A, RAD50, RALB, RALGAPA2, RALGPS2, RAN, RAP1B, RAP1GDS1, RAP2B, RAP2C, RAPGEF2, RAPGEF4, RARS2, RASA3, RASAL2, RASD1, RASSF2, RASSF3, RAVER2, RB1, RBBP4, RBBP7, RBBP8, RBL2, RBM25, RBM26, RBM27, RBM33, RBMS1, RBMS3, RBMX2, RC3H1, RCAN2, RCBTB2, RCN2, RDX, REEP5, REM1, RERG, RFC1, RFK, RFWD3, RGPD5, RGS14, RGS5, RHEB, RHOB, RHOC, RHOG, RHOJ, RHOQ, RIOK1, RIPOR1, RLIG1, RMND5B, RMP64, RNASEH2C, RNF114, RNF115, RNF13, RNF145, RNF146, RNF152, RNF168, RNF185, RNF19A, RNF20, RNF216, RNF4, RNF5, RNF6, RNF7, RNLS, RNPC3, ROCK1, ROCK2, RPA1, RPAIN, RPF2, RPL13A, RPL15, RPL18, RPL32, RPL36, RPL4, RPL5, RPN2, RPP30, RPRD2, RPS13, RPS16, RPS19BP1, RPS5, RPS6KA3, RPSA, RPUSD3, RRM2B, RRP8, RSAD1, RSBN1L, RSL1D1, RSRC1, RSU1, RTCA, RTL8A, RTL8B, RTRAF, RWDD2B, RWDD4, RXRB, RYK, RYR2, S100A6, S1PR3, SAAL1, SACM1L, SACS, SAE1, SAMD8, SAMD9, SAR1B, SATB2, SAV1, SAYSD1, SBNO1, SCAMP2, SCAPER, SCO1, SCOC, SCRN1, SCYL2, SDF2, SDHC, SEC11A, SEC23A, SEC24D, SEC31A, SEC31B, SELENOH, SELENOK, SELENOW, SEMA3B, SEMA3C, SEMA3D, SEMA5A, SEMA6A, SEMA6D, SENP6, SEPHS1, SEPTIN11, SEPTIN4, SEPTIN7, SEPTIN8, SERBP1, SERGEF, SERINC3, SERINC5, SESN3, SETBP1, SETD2, SETD3, SETMAR, SF1, SF3A1, SF3A3, SF3B1, SF3B4, SF3B6, SFI1, SFMBT1, SFT2D1, SFT2D2, SFXN3, SGCB, SGSM2, SH2B1, SH2B3, SH3BGRL, SH3PXD2B, SH3YL1, SHLD3, SHTN1, SIAH2, SIGMAR1, SIK2, SIN3A, SIPA1, SIPA1L2, SKA2, SKIC3, SLBP, SLC10A7, SLC12A4, SLC15A1, SLC15A4, SLC16A2, SLC16A4, SLC1A1, SLC1A2, SLC20A1, SLC20A2, SLC23A2, SLC25A11, SLC25A13, SLC25A16, SLC25A3, SLC25A32, SLC25A36, SLC25A5, SLC25A6, SLC2A13, SLC30A5, SLC33A1, SLC35A3, SLC35B4, SLC35D2, SLC35F5, SLC36A1, SLC39A10, SLC41A2, SLC43A3, SLC44A1, SLC48A1, SLC4A1AP, SLC50A1, SLC5A4, SLC5A6, SLC60A2, SLC66A3, SLC6A9, SLC71A1, SLCO1C1, SLCO3A1, SLIRP, SLIT3, SLK, SMAD4, SMAD5, SMAD9, SMAP1, SMARCA1, SMARCC1, SMARCC2, SMARCD3, SMARCE1, SMC3, SMDT1, SMIM10L1, SMIM19, SMIM26, SMN1, SMNDC1, SMO, SMTN, SMU1, SNAPC1, SNCAIP, SNRK, SNRNP27, SNRPB, SNRPB2, SNRPC, SNRPD1, SNRPD3, SNRPG, SNTB2, SNU13, SNX14, SNX18, SNX19, SNX2, SNX3, SNX6, SOAT1, SOCS2, SORBS1, SORBS3, SORCS2, SORT1, SOS2, SOSTDC1, SOX12, SOX13, SOX15, SOX4, SP3, SPAG16, SPARC, SPARCL1, SPAST, SPATA1, SPATA7, SPATS2, SPECC1, SPEN, SPG7, SPOP, SPOPL, SPRED1, SPRING1, SPRY1, SRBD1, SREK1, SRM, SRP68, SRPK1, SRPK2, SRPRA, SRRM1, SRSF6, SRSF7, SS18L2, SSBP1, SSBP4, SSH2, SSNA1, SSPN, SSR3, SSRP1, ST3GAL2, ST3GAL4, ST7L, STAG2, STAMBPL1, STARD4, STARD7, STEAP4, STIL, STK10, STK24, STK35, STK4, STN1, STPG1, STX16, STX2, STXBP1, STYX, STYXL1, SULT1C4, SUN1, SUPT20H, SUPT6H, SUPV3L1, SURF1, SURF6, SVIL, SWSAP1, SYNCRIP, SYNDIG1, SYNE1, SYNE2, SYNE3, SYNJ2BP, SYNPO2, SYPL1, SYT11, SYT15, SYTL2, SYTL4, SYVN1, TAB2, TACC1, TADA3, TAF12, TAF7, TAGLN, TANC1, TAPT1, TARS1, TASOR, TASP1, TBC1D1, TBC1D20, TBC1D23, TBC1D24, TBC1D31, TBC1D9B, TBCA, TBCC, TBCEL, TBL1XR1, TBP, TBX19, TBXA2R, TCEAL3, TCEAL4, TCF12, TCIRG1, TCTA, TDG, TDP2, TDRP, TEAD1, TEAD3, TENT4A, TENT4B, TENT5C, TERF1, TES, TET1, TET2, TEX14, TEX261, TFB2M, TFDP1, TFDP2, TFPI, TGDS, TGFB1I1, TGFB2, TGFBR1, TGFBR3, TGIF1, TGM2, TGOLN2, THAP5, THOC1, THRA, THRB, THSD4, THYN1, TIAM2, TIMM17A, TIMM17B, TIMM22, TIMM44, TIMP1, TIMP2, TIPE3, TIPRL, TJAP1, TKFC, TKT, TLE1, TLN1, TLR5, TM6SF1, TMA16, TMED4, TMED8, TMEM100, TMEM106C, TMEM120A, TMEM126A, TMEM127, TMEM135, TMEM167A, TMEM185A, TMEM209, TMEM216, TMEM222, TMEM237, TMEM259, TMEM260, TMEM263, TMEM267, TMEM273, TMEM33, TMEM50A, TMEM50B, TMEM64, TMEM69, TMLHE, TMSB10, TMSB4X, TMTC2, TMTC3, TMTC4, TMUB2, TMX2, TNFAIP8, TNFRSF21, TNIK, TNPO1, TNS1, TOB2, TOP6BL, TOPBP1, TOR1AIP1, TOR1AIP2, TP53BP1, TP53BP2, TP53INP1, TP53INP2, TPCN1, TPH1, TPM1, TPM2, TPST2, TRA2B, TRAF5, TRAK1, TRAM2, TRAPPC1, TRAPPC11, TRAPPC12, TRAPPC3, TRAPPC6A, TRAPPC6B, TRAPPC8, TRERF1, TRIAP1, TRIB2, TRIM13, TRIM2, TRIM24, TRIM35, TRIM5, TRIM73, TRIO, TRIP10, TRIP11, TRMT112, TRMT13, TRMT61A, TRMU, TRO, TRPC1, TRPC6, TRPV2, TRUB1, TSC22D1, TSEN2, TSHZ3, TSLIG1, TSLIG3A, TSN, TSPAN31, TSPAN5, TSPYL5, TTC14, TTC32, TTC33, TTC38, TTC39B, TTF1, TTLL7, TTN, TTPAL, TUBA1A, TUBA1B, TUBA1C, TUBB6, TUBGCP5, TUBGCP6, TUSC1, TWF1, TWF2, TWSG1, TXN, TXN2, TXNDC16, TXNIP, TXNRD1, TZMP1, UACA, UBA6, UBAC1, UBE2B, UBE2D4, UBE2J1, UBE2V2, UBE2W, UBE3C, UBE4A, UBIAD1, UBL5, UBL7, UBN2, UBQLN4, UBR2, UBR4, UBR5, UBTD2, UCK1, UCK2, UFL1, UFM1, UGDH, UGGT1, UGGT2, UGP2, UHMK1, UHRF1, ULK1, UNC50, UNC5C, UPF3A, UQCR11, UQCRFS1, URM1, UROD, USB1, USF3, USO1, USP1, USP16, USP2, USP25, USP27X, USP28, USP34, USP4, USP48, USP49, USP51, USP54, USP6NL, USP9X, UTP11, UTP3, UTP6, UTRN, VAT1L, VCL, VDAC1, VDAC2, VDAC3, VHL, VLDLR, VNN2, VPS16, VPS25, VPS26A, VPS26C, VPS28, VPS29, VPS35L, VPS36, VPS37A, VPS41, VPS4B, VPS53, VPS54, VPS8, VRK2, VRK3, VSIG10L, VSIR, VTA1, VTI1A, VWA5A, VWA8, WASF3, WASHC3, WASHC4, WBP1L, WDFY3, WDR1, WDR11, WDR36, WDR45B, WDR48, WDR54, WDR55, WDR59, WDR7, WDR76, WDR82, WFS1, WHR1, WLS, WNK1, WRN, WSB2, WWC2, WWC3, WWP1, WWTR1, XAB2, XBP1, XIAP, XPO1, XPO6, XRCC1, XRCC5, YAP1, YOD1, YTHDC1, YWHAB, YWHAG, YWHAQ, ZBTB10, ZBTB18, ZBTB25, ZBTB37, ZBTB38, ZBTB47, ZBTB49, ZBTB7A, ZBTB8A, ZCCHC17, ZCCHC7, ZDHHC16, ZDHHC17, ZDHHC2, ZDHHC6, ZEB2, ZFAND1, ZFHX3, ZFTA, ZFYVE1, ZFYVE19, ZFYVE21, ZMAT3, ZMIZ1, ZMPSTE24, ZNF101, ZNF107, ZNF12, ZNF138, ZNF141, ZNF148, ZNF155, ZNF160, ZNF208, ZNF236, ZNF248, ZNF264, ZNF267, ZNF277, ZNF281, ZNF292, ZNF317, ZNF32, ZNF322, ZNF34, ZNF346, ZNF426, ZNF433, ZNF440, ZNF445, ZNF486, ZNF500, ZNF501, ZNF506, ZNF528, ZNF536, ZNF546, ZNF565, ZNF566, ZNF585A, ZNF605, ZNF609, ZNF621, ZNF641, ZNF664, ZNF675, ZNF706, ZNF71, ZNF711, ZNF75D, ZNF761, ZNF778, ZNF827, ZNF835, ZNF836, ZNF90, ZNFX1, ZNG1C, ZNRF1, ZRANB1, ZRSR2, ZSCAN26, ZSCAN30, ZSCAN9, ZSWIM7, ZZEF1
